Gene lists read by software from the paper's tables and supplementary files (Rummagene). Names were converted to human gene symbols, whatever the organism studied; row order is not kept.

Genes (199): NFKBIA, ADRM1, TNFSF10, CXCR6, PTGIR, IFNGR2, IL15RA, PIK3R5, SEMA4D, CCL7, IL18, MSR1, IRAK2, CSF3R, FFAR2, ACVR2A, ROS1, GP1BA, NDP, ADGRE1, CCL2, RNF144B, TPBG, TNFRSF1B, SLC31A2, CYBB, PDE4B, BTG2, NOD2, CCRL2, TACR1, AXL, MARCO, CD14, KLF6, HAS2, IL10, EDN1, HBEGF, INHBA, ATP2C1, LDLR, OSMR, GABBR1, IRF7, PCDH7, KIF1B, MET, LIF, IRF1, PTGER2, RELA, KCNJ2, P2RX4, FPR1, KCNMB2, RAF1, IFNAR1, SLC31A1, CCL24, CDKN1A, P2RY2, TLR3, CMKLR1, CD55, CD69, TLR1, SELENOS, CD82, MMP14, GPR132, HIF1A, CXCL9, SLC4A4, SCN1B, GPC3, MYC, ADORA2B, SLC1A2, HPN, GNAI3, PLAUR, DCBLD2, RTP4, CXCL11, IL1B, AQP9, TACR3, PTAFR, CCL17, NPFFR2, IFITM1, CCR7, BDKRB1, ACVR1B, ABI1, CLEC5A, IL7R, ICAM1, LCP2, CXCL8, SPHK1, CXCL10, NLRP3, EREG, P2RX7, MXD1, RASGRP1, IL4R, TNFSF15, PSEN1, TNFAIP6, ADM, SLC11A2, SCARF1, F3, CCL20, ITGA5, PTGER4, TIMP1, NFKB1, CXCL6, NMI, SELL, IL18R1, CD40, LCK, IL15, GNA15, RGS16, OLR1, EMP3, PTPRE, SLAMF1, GCH1, AHR, LAMP3, CX3CL1, MEFV, FZD5, TAPBP, CD48, HRH1, CCL22, LTA, ATP2A2, MEP1A, PVR, CD70, NMUR1, IL1A, ATP2B1, LPAR1, ICAM4, RHOG, LYN, IL1R1, BEST1, CSF1, VIP, IL6, SRI, SGMS2, SELE, RIPK2, APLNR, IL18RAP, CSF3, SLC28A2, BST2, EBI3, TNFSF9, PROK2, SLC7A1, SERPINE1, IL12B, ICOSLG, RGS1, LY6E, ITGB8, TLR2, STAB1, PDPN, OPRK1, GPR183, OSM, ITGB3, EIF2AK2, C3AR1, NAMPT, CALCRL, KCNA3, CCL5, IL10RA, C5AR1, IL2RB, TNFRSF9, SLC7A2, CHST2
Column: 41467_2022_33758_MOESM6_ESM.xlsx-inflammatory_genes-ABCA1
Caption: the expression of a defined collection of cytokine genes and inflammatory-response-related genes (Supplementary Dataset **3**)  Supplementary Dataset 3

Genes (8): CCL2, IL6, CCL3, IL7, IL2, CXCL10, CSF3, TNF
Column: 41467_2022_33758_MOESM6_ESM.xlsx-cytokines_genes-COVID-19_consider_cytokine_storm_syndromes_and_immunosuppression_2020_3_THE_LANCET
Caption: the expression of a defined collection of cytokine genes and inflammatory-response-related genes (Supplementary Dataset **3**)  Supplementary Dataset 3

Genes (11): CSF2, IL1B, IL18, IL4, CSF1, TNFSF13, IL2, IL6, LTA, LTB, IFNG
Column: 41467_2022_33758_MOESM6_ESM.xlsx-cytokines_genes-Immune_cell_profiling_of_COVID-19_patients_in_the_recovery_stage_by_single-cell_sequencing_2020_5_cell_discovery
Caption: the expression of a defined collection of cytokine genes and inflammatory-response-related genes (Supplementary Dataset **3**)  Supplementary Dataset 3

Genes (11): IL18, CXCL9, IL6, CCL7, CXCL8, CCL2, CCL3, TNF, CXCL10, CXCL11, IL1B
Column: 41467_2022_33758_MOESM6_ESM.xlsx-cytokines_genes-Immunology_of_COVID-19_Current_State_of_the_Science_2020_5_Immunity
Caption: the expression of a defined collection of cytokine genes and inflammatory-response-related genes (Supplementary Dataset **3**)  Supplementary Dataset 3

Genes (17): CXCL8, CCL4, CXCL10, CXCL1, CCL3L1, CCL3, CCL8, CXCL9, IL1B, CXCL3, CCL2, CXCL2, CXCL16, TNF, IL6, CXCL11, CCL7
Column: 41467_2022_33758_MOESM6_ESM.xlsx-cytokines_genes-Single-cell_landscape_of_bronchoalveolar_immune_cells_in_patients_with_COVID-19_2020_5_Nature_Medicine
Caption: the expression of a defined collection of cytokine genes and inflammatory-response-related genes (Supplementary Dataset **3**)  Supplementary Dataset 3

Genes (9): CCL5, TNF, IFNA2, CCL2, CXCL10, CCL11, IL1RN, HGF, CXCL9
Column: 41467_2022_33758_MOESM6_ESM.xlsx-cytokines_genes-Deep_immune_profiling_of_COVID-19_patients_reveals_distinct_immunotypes_with_therapeutic_implications_2020_7_Science
Caption: the expression of a defined collection of cytokine genes and inflammatory-response-related genes (Supplementary Dataset **3**)  Supplementary Dataset 3

Genes (20): IL18R1, OSM, TNFSF14, FGF19, IFNA1, TNF, CSF1, TGFA, CCL8, CCL20, CXCL5, IFNB1, CCL3, CCL4, CXCL10, CCL19, CXCL11, HGF, IL6, CCL7
Column: 41467_2022_33758_MOESM6_ESM.xlsx-cytokines_genes-Systems_biological_assessment_of_immunity_to_mild_versus_severe_COVID-19_infection_in_humans_2020_8_Science
Caption: the expression of a defined collection of cytokine genes and inflammatory-response-related genes (Supplementary Dataset **3**)  Supplementary Dataset 3

Genes (95): PDGFA, CLCF1, FGF18, IL24, TNFSF10, XCL2, CCL25, TSC1, CXCL12, CCL28, HBEGF, XCL1, IL5, PF4V1, TNFSF9, IL17C, IL13, GDF15, TNFSF12, IL21, BMP8B, TPO, INHBE, IGF1, BMP6, SCYL2, CXCL6, TGFB2, CD70, CCL22, IL32, TNFSF4, TAFA1, BMP4, EDA, CCL23, PDGFD, FGF2, GDF11, BMP7, INHBA, EBI3, CCL16, CERS1, VEGFA, TNFSF8, LIF, IFNL1, IL12RB2, FGF22, CD40LG, IL27, CCL18, IL16, TXLNA, FGF13, IL33, PDGFC, IL23R, PF4, CCL19, SPP1, IL12A, IL15, VEGFC, IL1A, FGF7, FGF11, PDGFB, IFNW1, SCYL3, IL12RB1, VEGFB, AMH, TGFB3, FGF9, FASLG, TNFSF13B, TSLP, TAFA2, GDF10, TNFSF11, PPBP, SCYL1, FGF23, MIF, IL26, CCL17, BMP3, GDF7, IL20, GH1, GDF9, IL23A, IL22
Column: 41467_2022_33758_MOESM6_ESM.xlsx-cytokines_genes-Kanehisa_M_and_Goto_S_KEGG_Kyoto_Encyclopedia_of_Genes_and_Genomes_Nucleic_Acids_Res_28_27-30_2000_Kegg_DataBase
Caption: the expression of a defined collection of cytokine genes and inflammatory-response-related genes (Supplementary Dataset **3**)  Supplementary Dataset 3

Paper: PMC9574176
